Gene lists read by software from the paper's tables and supplementary files (Rummagene). Names were converted to human gene symbols, whatever the organism studied; row order is not kept.

Genes (13): ADORA3, GAPT, CILP, ISM1, SCRG1, IRF4, TLR7, CCR4, RTN1, GNAO1, GRAP2, SLIT2, TIPE3
Column: 1414-431X-bjmbr-51-4-e6685.nxml--Gene_symbol
Caption: analysis. The top 7 factors with significant regression in yellow module are shown in **Table 2**  Genes with top significance of COX univariate regression in the yellow and turquoise modulesADORA3TLR7IRF4RTN1CCR4GAPTGRAP2GNAO1hsa-mir-942ISM1CILPSLIT2MIR345hsa-mir-183SCRG1TNFAIP8L3HCG18

Paper: PMC5856436
